Source: Rummagene, which extracts columns of genes from supplementary tables. Genes are given as human symbols even where the study used another organism, and not in the table's order.

Genes (12): ZNF597, RPH3AL, MEST, HM13, PCBD2, PEG3, ZDBF2, NDN, NHERF2, PEG10, GNAS, ZNF331
Column: biomolecules-14-00936.nxml-Table_1-Gene

Paper: PMC11352930
